Paper: PMC2898064
Source: Rummagene, which extracts columns of genes from supplementary tables. Genes are given as human symbols even where the study used another organism, and not in the table's order.

Column: gb-2010-11-5-r53.nxml--Pathway_gene
Caption: evidence supporting that two genes in the predicted FIs are indeed functionally related. Table **4**  Literature references for predicted FIs added to human curated GBM pathway from the TCGA GBM data setFBXW7ASPMPIM1NUP50TRRAPANXA1ROS1TNCGLI1IQGAP1PROX1TCF12SYPTNK2PMS2RPS6KA3ANXA7CD46MAPK8IP2CYLDKLF4KLF6TOP1
Genes (13): CCNE1, CDK4, CDKN1A, CDKN1B, E2F1, EGFR, EP300, GRB2, MSH6, PDPK1, PRKCA, SRC, TP53

Column: gb-2010-11-5-r53.nxml--FI_partner
Genes (23): ANXA1, ANXA7, ASPM, CD46, CYLD, FBXW7, GLI1, IQGAP1, KLF4, KLF6, MAPK8IP2, NUP50, PIM1, PMS2, PROX1, ROS1, RPS6KA3, SYP, TCF12, TNC, TNK2, TOP1, TRRAP
